Paper: PMC4135047
Gene lists read by software from the paper's tables and supplementary files (Rummagene). Names were converted to human gene symbols, whatever the organism studied; row order is not kept.

Column: v1.xml-Table_1-Affected_proteins
Genes (63): ALMS1, PKHD1, TRIM32, BBS12, TCTN2, AHI1, WDR35, BBS1, IFT43, INPP5E, LZTFL1, TMEM231, HNF1B, BBS4, IFT80, BBS7, INVS, IFT140, NPHP4, DYNC2I2, IFT122, PAX2, GATA3, DYNC2H1, ZNF423, SDCCAG8, IFT172, BBS10, TMEM216, ANKS6, TTC21B, TMEM138, OFD1, DIS3L2, NEK8, BBS2, GPC3, BBS5, GLIS2, CEP290, MKS1, BBS9, CC2D2A, CEP41, CSPP1, NEK1, B9D2, DYNC2I1, SALL1, ARL6, NPHP1, CEP164, IQCB1, WDR19, TMEM67, MKKS, B9D1, TMEM237, RPGRIP1L, TTC8, TCTN3, PDE6D, NPHP3

Column: v1.xml-Table_2-Affected_proteins
Genes (33): LAMB2, LMX1B, FXYD2, SLC5A2, COL4A3, SMARCAL1, AVPR2, GRHPR, SLC4A4, OCRL, APRT, TRPM6, WT1, KCNJ10, GLA, SLC22A12, SLC1A1, CASR, XDH, CLDN16, HOGA1, CA2, SLC7A7, KCNA1, MYH9, CNNM2, AGXT, SLC4A1, CLCN5, CTNS, SLC2A2, EGF, CLDN19
